Paper: PMC7536083
Gene lists read by software from the paper's tables and supplementary files (Rummagene). Names were converted to human gene symbols, whatever the organism studied; row order is not kept.

Column: rsob-10-200091.nxml--Unnamed_0
Caption: the AAC motif [57]. The known m6A methyltransferases and their functions are listed in **table 1**  Functions of m6A writers and erasersm6A writersMETTL14WTAPKIAA149(VIRMA)RBM15/15BMETTL16HAKAIZC3H13ZCCHC4m6A erasersALKBH5
Genes (7): ZC3H13 WTAP ALKBH5 METTL14 METTL16 ZCCHC4 CBLL1
